Paper: PMC9412178
Gene lists read by software from the paper's tables and supplementary files (Rummagene). Names were converted to human gene symbols, whatever the organism studied; row order is not kept.

Column: kfac062_supplementary_data.docx-0-Biomarker
Caption: gene signatures of 4 inflammatory diseases above downloaded from MSigDB (Molecular Signatures Database v7.1) (**Supplementary Table 5**)  Click here for additional data file
Genes (22): CD276, CTSL, IFNG, GPAT3, FN1, CCL8, RNASE1, HBEGF, IL3RA, ITGAM, CD4, TNF, CPVL, CD274, CISH, CD209, INHBA, MRC1, GPR183, VSIR, STAC, CD40

Column: kfac062_supplementary_data.docx-1-Biomarker
Caption: gene signatures of 4 inflammatory diseases above downloaded from MSigDB (Molecular Signatures Database v7.1) (**Supplementary Table 5**)  Click here for additional data file
Genes (6): CD4, CCL8, CISH, CD40, STAC, GPR183
